Paper: PMC7148534
Source: Rummagene, which extracts columns of genes from supplementary tables. Genes are given as human symbols even where the study used another organism, and not in the table's order.

Column: dentistry-08-00017.nxml--Gene
Caption: at day zero of the treatment. Specific primer sets for analysis are listed in **Table 1**  Primer sequence of chemokines and adhesion molecules (migration genes)CXCR4FGF2MCP-1FNICAM-1VCAMGAPDH
Genes (6): CXCR4, FGF2, GAPDH, ICAM1, CCL2, FN1
